Paper: PMC7078534
Source: Rummagene, which extracts columns of genes from supplementary tables. Genes are given as human symbols even where the study used another organism, and not in the table's order.

Column: main.nxml--Cluster_of_differentiation
Caption: protein and gene names, function and expression in normal and PNH cells, please see **Table 2**  Detailed information about the GPI-anchored proteins expressed on hematopoietic cellsNEUTCD14CD16bCD24CD48CD52CD55CD58CD59CD66bCD66cCD73CD87CD108CD109CD157CD177
Genes (15): BST1, CD109, CD14, CD177, CD24, CD48, CD52, CD55, CD58, CD59, CEACAM6, CEACAM8, NT5E, PLAUR, SEMA7A

Column: main.nxml--CD
Genes (16): BST1, CD109, CD14, CD177, CD24, CD48, CD52, CD55, CD58, CD59, CEACAM6, CEACAM8, FCGR3B, NT5E, PLAUR, SEMA7A

Column: main.nxml--Unnamed_10
Genes (14): BST1, CD109, CD14, CD177, CD24, CD48, CD52, CD55, CD58, CD59, CEACAM6, CEACAM8, NT5E, SEMA7A
